Paper: PMC6957728
Gene lists read by software from the paper's tables and supplementary files (Rummagene). Names were converted to human gene symbols, whatever the organism studied; row order is not kept.

Column: v1.xml-Table_3-Genetic_Dx
Genes (11): MUC1, WNK4, COL4A5, UMOD, NPHP1, HNF1B, IFT140, C3, FANCI, INF2, SLC3A1

Column: v1.xml-Table_4-Genetic_Diagnosis
Genes (12): UMOD, MUC1, IFT140, HNF1B, NPHP1, COL4A5, INF2, YES1, FANCI, C3, SLC3A1, WNK4
